Paper: PMC7057485
Source: Rummagene, which extracts columns of genes from supplementary tables. Genes are given as human symbols even where the study used another organism, and not in the table's order.

Column: 13148_2020_828_MOESM1_ESM.docx-2-Gene
Caption: control group. Plasma samples of 20 healthy volunteers (clinical characteristics provided in Supplemental Table **S1**)  Additional file 1. Supplemental Figure S1. Methylation profiles of the 8 genes from tissue samples. Consistent with DNA methylation profiles in plasma, methylation of CDO1, TAC1, SOX17, and HOXA7 were detected more frequently in patients with cancer compared with benign controls. Supplemental Figure S2. Receiver operator classification curves for lung cancer detection for the 8 genes obtained from Plasma. Supplemental Table S2. Bisulfite conversion thermal cycler conditions. Supplementary Table S3. Primers and probes of qMSP for plasma and tissue samples
Genes (9): GATA5, CDO1, HOXA9, HOXA7, ACTB, GATA4, PAX5, TAC1, SOX17
